Paper: PMC3183169
Gene lists read by software from the paper's tables and supplementary files (Rummagene). Names were converted to human gene symbols, whatever the organism studied; row order is not kept.

Column: v1.xml-TABLE_1-Symbol
Genes (37): ADAMDEC1, APOC1, APOE, CCL18, CD37, CD52, CD72, CHI3L1, CHIT1, CPM, CXCL13, DHRS9, DPEP2, FCMR, FCRL3, FPR3, GPNMB, HLA-DQA1, HLA-DQB1, HTRA4, IGSF6, ITGB2, LILRB1, MMP9, MS4A1, MS4A7, NPL, PLA2G2D, PLA2G7, PMCH, PTPRC, SAMSN1, SLAMF8, TFEC, TMEM255A, TMEM37, TREM2
